Paper: PMC8566887
Gene lists read by software from the paper's tables and supplementary files (Rummagene). Names were converted to human gene symbols, whatever the organism studied; row order is not kept.

Column: fphys-12-733134.nxml--Unnamed_0
Caption: Oligonucleotide primers specific for chicken nutrient transport-related genes were used as described in **Table 1**  Oligonucleotide real-time qPCR primersGLUT1GLUT2GLUT3GLUT5GLUT8GLUT9GLUT10GLUT11GLUT12GLUT14SGLT1SLC1A4(ASCT1)SLC3A1(NBAT)SLC6A14SLC6A19SLC6A20(SIT1)SLC7A1(CAT1)SLC7A2(CAT2)SLC7A6(Y + LAT2)SLC7A9(BAT1)SLC7ALSLC38A2(SNAT2)LAT1EAAT3PepT1PepT2iFABPCD3618s
Genes (20): CD36, SLC1A1, SLC1A4, SLC2A1, SLC2A11, SLC2A12, SLC2A14, SLC2A2, SLC2A3, SLC2A5, SLC38A2, SLC3A1, SLC5A1, SLC6A14, SLC6A19, SLC6A20, SLC7A1, SLC7A2, SLC7A6, SLC7A9
